Gene lists read by software from the paper's tables and supplementary files (Rummagene). Names were converted to human gene symbols, whatever the organism studied; row order is not kept.

Genes (40): S100A10, CENPV, EIF2AK2, KNOP1, RRP9, RRBP1, HNRNPD, LACTB, SRSF6, RRP12, SQSTM1, HNRNPH1, HNRNPA0, RPL12, HNRNPH3, NUCLEOLIN, KRT6C, PGAM5, ZNF326, TEX10, WDR46, NIP7, RRP1, WDR74, LMNA, H2AZ2, SRRM1, SRSF7, VDAC3, RRP1B, HNRNPA2B1, TMPO, RPL5, IGF2BP1, PAK1IP1, NOL7, SNRNP70, WDR12, RPL27, RTCB
Column: viruses-10-00731.nxml--Gene_Symbol
Caption: unique NS1 interacting host factors were identified in at least two different biological replicates (**Table 1**)  NS1-interacting host proteins identified in at least 2 biological experimentsBio2ADARBMS1BOP1BRIX1C14orf166#C16orf88C22orf28CENPVCIRH1ADDX10DDX17#DDX18DDX21#DDX24DDX27DDX3X#DDX5DDX54DDX56#DHX15#DHX30#DKC1DNTTIP2EBNA1BP2EIF2AK2EIF6ELAVL1#FTSJ3FUBP3FUS#FXR1#GNL2GNL3GTPBP4H1F0#H1FXH2AFJH2AFVH2AFYHEATR1HIST1H1B#HIST1H2ACHIST2H2ABHNRNPA0HNRNPA2B1HNRNPA3#HNRNPAB#HNRNPDHNRNPF#HNRNPH1HNRNPH2#HNRNPH3HNRNPL#HNRNPM#HNRNPR#HNRNPUL1#HNRNPUL2#HP1BP3#HSP90AB2PHSPA1A#HSPA2#HSPB1#IGF2BP1IGF2BP3ILF2#ILF3#IMP4KHDRBS1KRT6CLACTBLMNAMAK16MATR3#MKI67IPMPHOSPH10MYBBP1A#MYO1C#NAT10#NCLNIP7NKRF#NOL11NOL6NOL7NOP16NOP2NOP56#NOP58#NUMA1PABPC4#PAK1IP1PCBP1#PDCD11PES1PGAM5PRKDCPRPF19#PRPF4BPTBP1#PWP2RAI14RALY#RBM14RBM15RBM25RBM28RBM34RBM4RBMX#ROD1RPF1RPF2RPL11#RPL12RPL13#RPL14#RPL15#RPL23#RPL23A#RPL27RPL3#RPL36#RPL5RPL6#RPL7#RPL7A#RPL7L1RPS14#RPS3#RPS8#RRBP1RRP1RRP12RRP1BRRP7ARRP8RRP9RRS1RSL1D1S100A10SAFB2#SCAF1SF3B2SF3B3SFRS4SFRS6SFRS7SLTMSMARCA5SNRNP200SNRNP70SON#SQSTM1SRRM1STAU1#SURF6SYNCRIP#TAF15TARDBPTBL3TCOF1TEX10TMPOTRA2ATRIM25#TRIP12UTP14AUTP15UTP18UTP6VDAC1VDAC3WDR12WDR3WDR36WDR43WDR46WDR74WDR75XRN2ZC3HAV1ZFRZNF326

Paper: PMC6316800
